Paper: PMC8034723
Gene lists read by software from the paper's tables and supplementary files (Rummagene). Names were converted to human gene symbols, whatever the organism studied; row order is not kept.

Column: pone.0248984.s003.xlsx-SARC-highELF4_Up_Genes-Hugo_Symbol
Caption: and LAUD tumours that expressed higher ELF4 and those that expressed lower ELF4 (see **S3 File**)  Differentially expressed mRNAs between high-ELF4 and low-ELF4 tumours of PAAD, BRCA, SARC, KIRC and LUAD.The Sheets with this Microsoft Excel file are names as follows: Cancer-all (e.g., PAAD-all): the differential gene expression results of all the genes between tumours that express high-ELF4 and low ELF4. Cancer-highELF4 Up Genes (e.g., PAAD-highELF4 Up Genes): all the significantly up-regulated genes in the high-ELF4 tumours of that cancer. Cancer-lowELF4 Up Genes ((e.g., PAAD-highELF4 Up Genes) shows the up-regulated genes in the low-ELF4 tumours.(XLSX)  Click here for additional data file
Genes (151): A4GNT AADAC ADGRG7 AGR2 ANXA10 ATP4A B3GNT6 BMP10 BPIFB1 CA6 CACNG3 CACNG5 CALML5 CCDC63 CD177 CHIT1 CLDN18 CLDN2 CLEC1B CLEC2A CNGA3 CR2 CRISP1 CRP CSF3 CSH1 CT47A6 CT47A7 CTSE CWH43 CXCL17 DCD DEFB103B DMBT1 DNTT DPPA3 DUOXA2 ELSPBP1 ERN2 F9 FAM135B FAM3D FAM47C FCAMR FGFBP1 FRG2 FRG2C GABRA4 GABRA6 GKN1 GKN2 GLT6D1 GOLGA8F GPX2 GSTA1 HCN1 HEPHL1 IRS4 ITLN1 IVL KLK5 KPLCE KRT14 KRT25 KRT28 KRT33A KRT33B KRT34 KRT35 KRT37 KRT77 KRTAP13-4 KRTAP3-2 LCE1B LCE1C LCE3A LCE3D LCE3E LCN2 LIPF LY6D MMP12 MSMB MT4 MUCL3 OLFM4 OR10G7 OR4D10 OR4F5 OR5B21 OR5M8 OR6K3 OR7D4 OR9G4 OTOL1 PAH PGA3 PGC PIGR PNLIPRP3 PPP1R17 PPP1R2C PPY PRB2 PRB3 PRB4 PRDM7 PSCA PSG1 PSG2 PSG4 PSG7 PSG8 PSG9 PTCHD3 RBMY1J REG1A REG3A RHBG S100P SACK1A SACK1B SCGB2A1 SERPINA11 SERPINA4 SERPINA7 SERPINB11 SERPINI2 SFTPA1 SFTPB SGCZ SLC45A2 SLCO1B3-SLCO1B7 SMCP SPANXN4 SPATS1 SPINK1 SPRR2E STATH SUCNR1 TEX13A TFF1 TFF2 TRIM40 TRPM1 TYR TYRP1 UGT2B15 UGT2B4 VSIG2 WFDC9

Column: pone.0248984.s003.xlsx-SARC-lowELF4_Up_Genes-Hugo_Symbol
Genes (435): ABCC12 ABRA ACP3 ACTN2 ACTN3 ADAD1 ADCYAP1 ADGRB1 ADGRD2 ADIG ADIPOQ AGTR2 ALDH1A2 ALK ALOX15 ALPI AMPD1 ANGPTL7 ANKRD23 ANKRD34B AP1M2 APOA4 APOBEC2 APOF AQP12B ARHGAP36 ASB10 ASB15 ATP10B ATP1A2 ATP1B2 ATP2A1 ATP8A2 B3GALT2 BAIAP3 BARHL1 BARX2 BCAN BMP3 BMP5 BNIPL BPIFA1 BRS3 C10orf71 C1orf141 C4BPA C7 CA10 CA14 CACNA1S CADM4 CALB1 CALY CAMKV CARTPT CCDC68 CCN6 CD5L CDH19 CDHR5 CFAP100 CFC1B CGB5 CHAD CHGB CHRNA4 CHST8 CKM CLC CLDN10 CLDN19 CLDN3 CLDN6 CLDN9 CLRN1 CLUL1 CLVS1 CMA1 CMTM5 CNMD COL11A2 COL2A1 COL9A1 COL9A3 COX6A2 CPA3 CPA6 CPLX2 CRABP1 CRH CRHR1 CRIPTO CRIPTO3 CRLF1 CRYGD CSN1S1 CST1 CST6 CT45A1 CT45A3 CT47A10 CT47B1 CT83 CTAG1B CTAG2 CTSG CUX2 CYTL1 DAZ1 DAZ2 DBX1 DCAF8L1 DDN DEFA6 DHH DHRS7C DLX2 DMRTB1 DNAH8 DSCAML1 DUSP29 ECEL1 EDN3 EIF4E1B ELFN2 ENTPD8 ERBB3 ERVFRD-1 ESPN ETV4 EVPL EXTL1 F11 FABP1 FABP7 FAM163B FAM9A FBP2 FBXO2 FBXO40 FEZF2 FGF19 FGF23 FGL1 FIMP1 FMR1NB FOXB1 FOXR2 FTCD FTHL17 FXYD3 FZD10 GALNT9 GAP43 GBX2 GCG GCGR GFAP GFRA3 GJB6 GLI1 GLYATL3 GNAT3 GNG13 GNG3 GNGT1 GPBAR1 GPHA2 GPM6B GPR22 GPR37L1 GPT GRIK3 GRIN1 GRIN2C GRM3 GRM4 GSX1 GTSF1 GUCA1C HAMP HAND1 HAPLN2 HBE1 HBM HBQ1 HCRTR2 HEPACAM HES5 HHIP HJV HMGCLL1 HOXD12 HRC HRH3 HSD3B1 ICAM5 IGDCC3 IL22 ISM2 ISX ITGB8 ITIH2 ITIH6 KCNF1 KCNIP1 KLHL1 KLHL32 KRT74 KRT76 KRTAP26-1 L1TD1 LGR6 LHX3 LIN28B LMOD2 LRRC26 LRRC30 LYPD2 MAFA MAG MAL MARCHF11 MAS1L MB MC4R MIA MLN MMD2 MNX1 MPZ MS4A10 MSLN MT3 MUC17 MUC21 MUSTN1 MYADML2 MYBPC1 MYH2 MYH4 MYH6 MYH7 MYL1 MYL11 MYL2 MYL3 MYL7 MYMK MYOT MYOZ1 NAA11 NCAN NCR2 NEB NEU4 NEUROD2 NEUROD4 NKAIN4 NKX1-2 NKX2-3 NKX2-4 NKX6-2 NOS1 NOXO1 NPB NPPB NPPC NPW NRAP NTNG2 NXPH1 OLFM3 OLIG2 OR10P1 OR2AK2 OR2Y1 OR52E4 OR6B2 OR6C2 OR6C3 OR6C68 OR6C70 OR6C74 OTOP3 OTP OTX2 PADI2 PAGE4 PANX3 PAPPA2 PAX2 PCK1 PDCL2 PDYN PEBP4 PFN3 PHOX2B PIWIL1 PIWIL3 PLA2G4E PLCH2 PLEKHB1 PLPPR1 PMP2 PNLIPRP1 PNLIPRP2 PNMA5 PNMT POU3F1 PPP1R27 PPP1R3A PRAC1 PRAME PRAMEF11 PRAMEF4 PRAMEF5 PRAMEF8 PRAP1 PRLHR PRR35 PRSS33 PTGDS PTH1R PYGM RASGEF1C RBBP8NL RBM46 RBP2 REN RERGL RFX6 RGS6 RHOXF2B RLBP1 RPL3L S100B S100G SAA1 SACK1F SCG3 SCN7A SCRT2 SCTR SELENOV SFRP5 SHANK2 SHC4 SHH SHISA2 SHISA7 SHISA9 SI SLC26A3 SLC36A2 SLC4A1 SLC5A8 SLC6A13 SLC6A3 SLC7A10 SLCO1A2 SLCO1C1 SLN SMTNL1 SNORC SNTG2 SOHLH1 SOSTDC1 SOX1 SOX10 SOX14 SOX3 SPATA31A1 SPHKAP SPMIP5 SPX SPZ1 SST SYT13 SYT8 TAAR6 TAC1 TAC3 TCAP TGM3 THBS4 TMEM190 TMEM196 TMOD4 TMPRSS5 TNMD TNNC1 TNNI1 TNNI2 TNNI3 TNNT1 TNNT2 TNP1 TOX3 TPH2 TPSAB1 TPSB2 TRARG1 TRDN TRIM54 TRIM60 TRPV6 TSPY1 TSPY2 TSPY3 TSPY4 TTN TTYH1 TUBA3C TUBA3E UCN3 UNC13A UNCX UPK3B UTF1 VGF VSTM2B VWDE XAGE3 XIRP2 XKR4 XKR7 YBX2 ZBBX ZCCHC12 ZG16 ZIC2 ZIC5 ZP2 ZSCAN10

Column: pone.0248984.s003.xlsx-PAAD-highELF4_Up_Genes-Hugo_Symbol
Genes (116): ALPI ASIC5 ATOH1 B4GALNT2 BEST2 BRINP3 C7orf33 CALML3 CCDC60 CCL24 CCL25 CDX1 CHST5 CIB4 CIMIP1 CLCA1 CLCA4 CLEC2A CLEC4M CSAG2 CSAG3 CYP2B6 CYP4F22 DAW1 DAZ1 DAZ2 DAZ3 DEFA5 DEFA6 DPPA2 EPGN ESX1 EVX1 FABP2 FAM151A FCAMR FEZF1 GALNT8 GIP GPA33 HORMAD1 HOXC12 INSL4 ISX ITLN1 ITLN2 KLK12 KLK15 KRT20 LCN15 LHX8 LIPF LRRC26 MAGEA10 MAGEA12 MAGEA2 MAGEA3 MAGEA4 MAGEB1 MAGEC2 MEP1A MLN MMP13 MS4A10 MT4 MTTP MUC2 MUC21 MYL1 MYL2 NXPE1 NXPE2 NXPE4 OBP2B PADI3 PAGE1 PAX7 PLA2G12B PPBP PRB1 PRB2 PRSS41 RBP2 REG4 REP15 RETNLB RGPD8 S100A7 S100A7A SERPINA9 SI SLC18A1 SLC26A3 SPANXB1 SPANXC SPDYC SPINK4 SRD5A2 SSX1 SSX3 SSX4 SSX5 STRA8 TAAR1 TBX10 TEX101 TG TGM4 TMPRSS11D TMPRSS15 TPSG1 TRIM6-TRIM34 TRIM72 VGLL2 XAGE2 XAGE5

Column: pone.0248984.s003.xlsx-PAAD-lowELF4_Up_Genes-Hugo_Symbol
Genes (567): ABCC12 ABCC8 ACMSD ACSL6 ACTG2 ACTL6B ACTL9 ADAM2 ADCY1 ADCY8 ADCYAP1R1 ADGB ADGRA1 ADGRB3 ADGRF3 ADGRV1 AFM AGT ALK AMBN AMER2 AMER3 AMY1A AMY2A AMY2B ANKRD30A ANKRD7 ANKS1B AP3B2 APLP1 APOF APOH AQP12A AQP12B AQP8 ARG1 ARHGAP36 ARPP21 ART3 ARX ASB15 ASB5 ASCL1 ASCL2 ASGR2 ASIC4 ASPDH ASTN1 ATCAY ATP12A ATP1A3 ATP2B2 AVPR1B B3GAT1 BANF2 BEND2 BEX1 BPIFA2 BPIFB2 BPIFB6 BRINP2 BRSK2 BSN BTBD17 C10orf53 C1QL1 C1orf141 C22orf42 C6orf118 C6orf58 C8B C8G CA10 CA6 CABP7 CACNA1A CACNA1B CACNA2D2 CACNG2 CALB1 CALCA CALY CAMK2B CAMK2N2 CAPSL CARTPT CASKIN1 CASTOR2 CCKAR CCKBR CDH10 CDH12 CDH4 CDH9 CDHR3 CDK5R2 CELA2A CELA2B CELA3A CELA3B CELF3 CELF4 CELF5 CFAP107 CFAP52 CFAP61 CFC1B CHD5 CHGA CHGB CHRNA2 CHRNA4 CHRNB2 CLDN22 CLGN CLPS CLPSL1 CLVS1 CMTM5 CNIH2 CNTN5 CNTNAP4 COL11A2 COL20A1 COL2A1 COX6A2 CPA1 CPA2 CPB1 CPB2 CPLX2 CRYBA2 CRYGD CSN1S1 CSN2 CSN3 CT45A1 CTNNA2 CTRB1 CTRB2 CTRC CTRL CTXN2 CUX2 CYP2F1 CYP46A1 CYP4Z1 DACH2 DCX DDX25 DEFB132 DES DGKK DHRS2 DIRAS1 DISP3 DLK1 DMRTC1 DMRTC1B DNAH9 DNAI1 DNAI2 DNASE2B DNER DPP6 DPRX DRD2 DSCAM DSCAML1 DUSP26 DYDC1 EDN3 EFNB3 EIF4E1B ELANE ELAVL3 EPHA5 EPO ERP27 F10 F7 FAM131C FAM135B FAM163A FAM184B FBLL1 FEV FGA FGB FGF17 FIGLA FIMP1 FMN2 FOXN4 FRMPD1 FRRS1L FSTL4 FTCD FYB2 GABRA1 GABRB1 GABRG2 GABRG3 GAD2 GAGE1 GAGE2A GAGE2C GAGE2D GAGE4 GAST GBX1 GC GCK GDAP1L1 GDF1 GHRH GHRHR GJD2 GLB1L3 GLRA2 GLYATL2 GLYATL3 GNAT1 GNMT GP2 GPHA2 GPR119 GPR142 GPR148 GPR149 GPR179 GPR6 GRIA1 GRIA2 GRIK5 GRIN2C GRM1 GSTA3 GUCA1C HAND1 HAO1 HAP1 HAPLN2 HCN2 HCN4 HP HRH3 HS3ST4 HS3ST6 HS6ST3 HTN1 HTR5A IAPP IGSF1 IL17F IL4 IL9 INA INSL5 INSM1 INSM2 IQSEC3 IRX1 IRX2 KCNA4 KCNA5 KCNB1 KCNC1 KCNC2 KCNH3 KCNH5 KCNH6 KCNK16 KCNK3 KCNN1 KCNQ2 KCTD4 KHDRBS2 KIF1A KISS1R KL KLB KLHL41 KLK1 KLKB1 KLRG2 KRT40 KRTAP17-1 KRTAP3-3 LACRT LAMB4 LCN1 LGI1 LGI3 LHFPL4 LHX5 LIN28B LKAAEAR1 LOC728392 LRRC10B LRRC24 LRRC4B LRRC7 LY6H MAGEA1 MAP3K15 MAPK4 MAPK8IP2 MAPT MARCHF10 MARCHF11 MARCHF4 MAS1 MAST1 MBD3L1 MCCD1 MEP1B MGAT4C MMD2 MMP26 MORC1 MORN5 MPPED1 MRAP MSI1 MT3 MTUS2 MUC7 MUCL1 MYF5 MYH1 MYL7 MYO18B MYT1 MYT1L NAT16 NCAM1 NCAN NECAB2 NELL1 NEUROD2 NEUROD4 NHLH2 NKAIN1 NKX2-2 NKX2-4 NKX6-3 NLRP5 NOL4 NR0B1 NSG2 NUP210L NXF2 NXF2B NXPH4 OGDHL OLIG2 OPRPN OR14I1 OR2K2 OR2T10 OR6C4 OTP PABPC1L2A PABPC1L2B PAEP PAGE2B PAPPA2 PCDH15 PCDH8 PCDHA1 PCDHA5 PCDHA8 PCP4 PCSK1 PCSK1N PCSK2 PDIA2 PEG3 PGA5 PGPEP1L PHF21B PIP PIPOX PLA2G1B PLA2G2A PLPPR1 PLPPR3 PM20D1 PNLIP PNLIPRP1 PNLIPRP2 POMC POU3F2 POU4F2 PPP1R1A PPP1R42 PPP4R4 PRAMEF8 PRLR PRODH2 PRPH PRR18 PRR35 PRSS1 PRTN3 PTF1A PTPRN PTPRT RADIL RADX RBFOX3 RBPJL RDH12 REEP2 REG1A REG3G RFPL1 RFX6 RIIAD1 RIMBP2 RIMS2 RIPPLY2 RLBP1 RND2 RNF182 RPRML RTBDN RTN1 RUNDC3A S100A1 SAG SALL3 SBK2 SCG2 SCG3 SCG5 SCGB1C1 SCGB1D2 SCGB2A2 SCGB3A1 SCGN SCRT2 SEBOX SEC14L3 SELENOV SERPINA10 SERPINA11 SERPINA6 SERPIND1 SERPINI2 SERTM1 SEZ6 SEZ6L SFTPB SFTPC SH3GL3 SHISA7 SHISA9 SLC10A2 SLC12A5 SLC17A2 SLC18A3 SLC1A6 SLC22A10 SLC22A17 SLC29A4 SLC32A1 SLC35F3 SLC35F4 SLC38A4 SLC38A8 SLC6A13 SLC6A18 SLC6A4 SLC7A14 SLC8A2 SLC8A3 SLIT1 SLITRK1 SLITRK2 SMYD1 SNAP25 SNAP91 SNCB SNORC SNTG1 SOX1 SP8 SPACA3 SPAG6 SPATA16 SPATA4 SPATS1 SPEF1 SPINK8 SPINK9 SPMIP10 SPOCK3 SPTBN4 SPX SRARP SRRM4 SST SSTR2 SSTR3 ST18 ST8SIA3 STXBP5L SVOP SYCN SYNM SYP SYT4 SYT5 TACR2 TAFA4 TAGLN3 TAT TBC1D21 TCEAL2 TCEAL5 TEKTL1 TFAP2B TGM3 THRSP TLCD3B TMED6 TMEFF2 TMEM132D TMEM145 TMEM179 TMEM190 TMEM196 TMEM59L TMEM63C TMPRSS6 TPH2 TRPC7 TRPM3 TRPM5 TSBP1 TSPEAR TSPYL6 TTR TTYH1 UCN3 UGT2B11 UGT2B28 UGT2B4 UNC13A UNC79 UNC80 VAT1L VGF VSTM2A VTN VWA5B2 WNT4 XKR7 ZDHHC22 ZFR2 ZMAT4 ZNF705A ZPBP ZSCAN1 ZSWIM2

Column: pone.0248984.s003.xlsx-LUAD-highELF4_Up_Genes-Hugo_Symbol
Genes (162): A2ML1 A4GNT ACTN3 ACTRT2 ADAD2 ADAM30 ANKRD30A ANXA8L1 AQP2 ARHGAP36 ATCAY ATP4A B3GALT5 BHMT BNC1 BPY2 BTNL3 BTNL8 CACNG2 CACNG7 CCDC70 CEACAM18 CER1 CERS3 CLCA4 CPB1 CRCT1 CRISP1 CRYGD CSH1 CSRP3 CT47A1 CT47A10 CT47A11 CT47A9 CT47B1 CYP11B1 CYP2W1 DCD DSG3 DUOX2 ELAVL3 EPHA5 FABP1 FAM25G FER1L6 FETUB GAGE12F GALP GKN1 GLP2R GOLGA8F GPR15LG GPR26 GPR78 GUCA1C HBE1 HES3 HSD3B1 KCTD4 KPRP KRT13 KRT14 KRT20 KRT76 KRT77 KRT9 KRTAP4-9 KRTDAP L1CAM LCE2A LCE2B LCE2C LHX1 LIPF LY6G6C LYPD2 MIA MMP27 MUC17 MUC6 MUCL3 MYF5 MYH7 MYL1 MYL10 MYL2 MYPN NEU2 NKX2-6 NKX6-2 NLRP10 NMRK2 NTSR2 OLFM4 ONECUT3 OR10G4 OR4C6 OR4D5 OR4N5 OR51B2 OR51B5 OR6T1 OR8D4 OTOP1 PADI3 PGA3 PGA4 PGA5 PI3 POU4F2 PRSS1 PRSS38 PSAPL1 PSG1 PSG11 PSG2 PSG6 PSG7 PYDC1 RBMY1B REG4 RHAG RIT2 RPTN RTP1 SACK1C SCGB1D1 SEMG1 SEZ6 SLC12A3 SLC22A6 SLC35F4 SLC6A5 SLC9A4 SMCP SMR3B SPAG11A SPAG11B SPRR1A SPRR2A SPRR2B SPRR2E SPRR3 SPRR4 STMN4 TAAR1 TEX13A TEX13B TFF2 TMEM179 TMPRSS11A TNP1 TSPY4 UGT1A10 UGT1A8 UMOD VGLL2 XAGE3 ZACN ZNF479 ZP4

Column: pone.0248984.s003.xlsx-LUAD-lowELF4_Up_Genes-Unnamed_0
Genes (193): ACOT12 ADAMTS19 AFP ALB AMBN APOA1 APOA2 APOC3 APOF ASIC2 ASPG BPIFB2 BPIFB6 BRS3 BSX CA5A CA6 CALB1 CALCA CALY CARTPT CBR1 CDH22 CDY2B CEL CELA2A CFHR2 CGA CGB1 CGB5 CHGB CLCA1 CLEC2A CLVS2 CNMD COL25A1 COLEC10 CPA1 CPN1 CREB3L3 CRH CSN1S1 CSN2 CT45A6 CTRB1 CTRB2 CYP2A7 CYP4F8 DEFA5 DEFA6 DEFB125 DGKK DKK4 EMX2 ETNPPL F9 FABP12 FABP7 FAM9A FEZF2 FGA FGB FGF3 FGF4 FGG FGL1 FRG2B FRG2C FSHB FTHL17 G6PC1 GCG GFRA4 GLRA2 GLYATL3 GNRH2 GOT1L1 GP2 GUCA2B HDGFL1 HNRNPCL1 HPD HTR3B IGFBP1 INHA INS IZUMO2 KCNU1 KIR2DL1 KLK12 KLK13 KLK14 KRT33A KRTAP13-2 LCN15 LGALS14 LIN28A LMX1A LRRTM3 MEP1B MROH2B MSMB MSTN MUC2 MYOD1 MYT1 NEUROD1 NEUROD4 NKX2-3 NLRP13 NLRP5 NLRP8 NPY NTS OC90 OCA2 OLAH OLIG3 OR14A16 OR4A16 OTX2 PAQR9 PAX4 PCK1 PCSK1 PCSK2 PHOX2B PNLIP POU3F3 PPY PRAC1 PRAMEF14 PRB1 PRB3 PRB4 PRLHR PRODH2 PRR27 PSKH2 PTPN20 PYY RBP3 REG1A REG1B RETNLB RFX6 S100G SAG SBK2 SCGB2A2 SERPINA10 SERPINA6 SERPINA7 SERPINC1 SI SLC14A2 SLC17A6 SLC30A10 SLC38A8 SLC6A2 SLC7A3 SNTG1 SOST SOX3 SPACA1 SPACA7 SPANXA2 SRARP SSX3 ST8SIA3 STUM TAC1 TAC4 TECRL TF TGM6 TMEM229A TRIM48 TRIM49 TRIM60 TTR UGT2A1 UGT2B11 VCX2 VCY VGF VSTM2A VSX2 VTN WFDC12 WFDC5 ZG16 ZP2

Column: pone.0248984.s003.xlsx-KIRC-highELF4_Up_Genes-Hugo_Symbol
Genes (298): ABCC12 ADAM30 ADAM7 ADIPOQ ALOXE3 AMER2 AMER3 ANKFN1 ANXA8 ANXA8L1 APOA4 AQP10 ATP2B3 BAAT BEST2 BLID BNIP5 BPIFA2 BPIFB1 BPIFB4 BRS3 BTG4 C10orf90 C1QL2 C1orf94 C20orf141 CABP2 CABS1 CACNA1B CACNG6 CALY CCL7 CD177 CEACAM18 CELA3A CELA3B CFAP107 CGA CGB8 CHAT CHRNA9 CIDEC CILP CLMP CNTN5 COL11A1 COL2A1 CPA4 CRABP2 CRYGC CRYGD CSF2 CSF3 CSN3 CST9L CT45A1 CT45A2 CT45A3 CT45A5 CT45A6 CTAG1B CTRB1 DAB1 DAW1 DCAF4L2 DMRTC2 DPYSL5 EDN3 ELANE EPYC EREG ERN2 FAM133A FAM9A FDCSP FEZF1 FOXG1 FRG2 FRG2B FRG2C GABRA3 GAGE1 GAGE12D GAGE12J GAGE2A GAGE2B GAGE2C GAGE2D GAGE2E GAGE4 GAGE8 GALP GCG GH2 GIP GJA10 GJD2 GNG13 GOLGA6L1 GOLGA8F GPR148 GPR32 GREM2 GRIK1 H2BW2 HMGA2 HS3ST3A1 HTR1D HTR2C HTR3E IAPP IGF2BP3 IGFL2 IL11 IL1R2 IL21 IL22RA2 IL31RA IL36B INSL4 ISL1 ITPKA IVL KCNA10 KCNE5 KCNG4 KCNK17 KERA KIF2B KLF17 KLK1 KLK10 KLK11 KLK9 KREMEN2 KRT13 KRT79 KRTAP10-2 KRTAP12-2 KRTAP12-3 KRTAP26-1 KRTAP4-1 KRTAP6-3 KRTAP9-4 LCE1C LCN15 LHX2 LHX3 LRRC15 LRRC52 LUZP4 MAGEA10 MAGEA11 MAGEA2 MAGEA4 MAGEA6 MAGEB1 MAGEB16 MAGEB18 MAGEB2 MAGEC2 MATN4 MBD3L1 MC4R MCHR2 MELTF MMP12 MMP13 MMP27 MMP8 MMP9 MRGPRD MUC13 MUC16 MUC17 MUC7 MYBPC1 MYL10 MYPN NEB NEU2 NEUROD4 NLRP10 NLRP13 NPBWR1 NUTM1 NXF2 OLIG3 OR10G3 OR12D3 OR1A1 OR2F2 OR2Z1 OR4C12 OR4C6 OR4D10 OR4D9 OR4N2 OR52A1 OR5AC2 OR5C1 OR5M11 OR6B2 OR6Q1 OR7C2 OR8B12 OR8K1 OTX1 PAGE1 PAGE2 PAGE2B PAGE5 PASD1 PAX3 PAX5 PDX1 PI3 PLEKHS1 PNLIP PPP2R2C PRAMEF18 PROM2 PRR21 PRR23B PRR30 PRSS3 PRSS38 PSG11 PSG3 PSG7 PSG8 PTPRH PTPRN PTPRZ1 RAX RBPJL RDH8 RNF17 RORB ROS1 RPTN RSPO4 RTL1 SACK1A SALL3 SBSN SCNN1B SCNN1G SDR16C5 SEMA3A SERPINB5 SGCZ SLAMF9 SLC28A3 SLCO1B3 SLCO1B3-SLCO1B7 SMCO2 SOHLH1 SP9 SPACA1 SPANXA2 SPANXB1 SPANXC SPANXN3 SPATS1 SPINK6 SPZ1 SRPX2 SSX7 TCN1 TEX19 TGIF2LX TLX2 TLX3 TM4SF19 TMEM158 TMPRSS15 TNNT1 TPD52L3 TSPEAR UBE2U UCP1 UGT1A5 UTS2R VCY VGLL2 VSTM2B WFDC5 XAGE1B XAGE2 ZAN ZFP42 ZIC4 ZIC5 ZNF280A ZNF560 ZNRF4 ZP4

Column: pone.0248984.s003.xlsx-KIRC-lowELF4_Up_Genes-Hugo_Symbol
Genes (142): A2ML1 AADAC ABCB11 ABCG8 ACOT12 ADH1A ADH4 AGR3 AGXT AHSG AKR1C4 ALB AMBP ANXA10 APOA1 APOA2 APOA5 APOC3 APOC4 APOF APOH AQP2 ARG1 ARPP21 ATP13A5 BMP3 BPIFB2 C8A C8B CA5A CALB1 CATSPERZ CDH7 CEACAM5 CFHR1 CFHR2 CFHR4 CFHR5 CLCA1 CLDN22 CPB2 CRH CRIPTO CRIPTO3 CT47A7 CT47A9 CT47B1 CYP2A6 CYP2A7 CYP3A4 CYP7A1 DEFA6 DNTT F13B F9 FGL1 FXYD4 GABRA5 GAL3ST3 GNMT GP2 GPR61 GSTA3 HAL HAO1 HBZ HHATL HPX HRG HS3ST4 HSD17B6 ITIH1 ITIH2 KCNC2 KNG1 KRT20 LCN1 LYZL1 MARCHF11 MLANA MUCL1 NTSR2 ODAM OLFM4 OMG ORM1 ORM2 OTC PAGE4 PAX9 PCP4 PGC PLK5 PON1 POU3F4 PROZ PRR35 PSCA RBMY1A1 RBMY1J RDH16 RIMS1 SCG3 SEMA3E SERPINA10 SERPINA11 SERPINA7 SERPINC1 SERPIND1 SIX6 SLC10A1 SLC22A10 SLC22A12 SLC22A25 SLC22A6 SLC22A8 SLC22A9 SLC36A2 SLC38A3 SLC7A13 SLCO1B1 SPATA22 SPOCK3 SPP2 SULT2A1 TAT TDRD12 TFF1 TRIM72 TRPV5 TSPY1 TSPY2 TTR TYR UGT2A1 UGT2B10 UGT2B15 UGT2B4 UMOD UPK1A WFIKKN2 ZG16

Column: pone.0248984.s003.xlsx-BRCA-highELF4_Up_Genes-Hugo_Symbol
Genes (214): A2ML1 AADACL3 ACAN ACP7 ACSM2B ACY3 AGXT AKR1B15 ALKAL1 ALPG ALPP AMY1A ANXA8L1 AQP4 ATCAY ATP12A ATP2B3 AWAT1 BNC1 C1orf105 C2orf78 C4BPA CABP2 CACNG2 CACNG5 CALCA CARD18 CASP14 CCKBR CCL25 CD5L CDH4 CFHR2 CLDN16 CLDN18 CLEC4M CNPY1 COX8C CPA4 CPLX3 CR1L CR2 CRH CSF2 CT47A6 CT47A7 CTXN3 CXorf49B CYP2F1 DDX4 DEFA5 DEFB103B DEFB4A DPYSL5 DRGX DSG1 FABP7 FADS6 FAM151A FATE1 FBN3 FCAMR FCRL1 FDCSP FEV FGFBP1 FNDC7 FOLR3 FOXA2 FOXG1 FOXR1 FSD2 FXYD4 GABRA4 GALNTL5 GDA GHRHR GLP2R GOLGA6L1 GOLGA6L6 H2BC1 HAND1 HELT HEPHL1 HNF1B HSPB3 HTR3A HTR3B IDO1 IHH IL17F IL1A IL21 IL22RA2 IL36G IL36RN INSL4 KCNA4 KCNB2 KLHDC7B KLK7 KRT16 KRT39 KRT6A KRT6C KRT75 KRT79 KRTAP19-1 KRTAP9-4 KRTAP9-9 LCE3A LCE3D LCE3E LCN15 LCN8 LGR5 LHX3 LHX5 LIM2 LIN28B MAGEB10 MC3R MMP12 MMP20 MUC16 MUC21 MYBPHL MYF6 MYO3A NEUROD1 NKX2-6 NKX6-2 NMU NRSN1 ONECUT3 OR2T6 OR3A3 OR4F15 OR6C6 OR6K3 OR7G2 ORM1 ORM2 OTOP1 OTUD6A PAGE3 PAX5 PDCL2 PDX1 PHOX2B PI3 PIRT PLA2G4E PLSCR5 POU4F1 PPP4R3C PRAMEF18 PRR23B PRR23C PRSS12 PRSS55 PSAPL1 RALYL REG1A REG1B RFX4 ROS1 RTL9 RXFP2 S100A2 S100A7A SCGB1A1 SCRG1 SEC14L3 SERPINB13 SERPINB4 SFTPC SLC15A1 SLC17A6 SLC26A9 SLC28A2 SLC6A15 SLC6A5 SLCO1B3 SOX1 SPACA7 SPANXB1 SPANXN5 SPATA19 SPIB SPMIP7 SPOCK3 SPRR1B SPRR2D ST8SIA3 SYNPR TBXT TLX3 TMEM207 TMEM72 TMEM95 TRIM10 TRIM43 TRIML2 TSGA13 TSPYL6 USH1C VRTN WNT7A ZFP42 ZNF536 ZNF735 ZP2 ZP4

Column: pone.0248984.s003.xlsx-BRCA-lowELF4_Up_Genes-Hugo_Symbol
Genes (196): ADAM7 ADGRD2 AGXT2 ALB ALPI AMBN AMELX AMY2A APCS APOH ASB5 ATP1B4 BPIFA1 BPIFA3 BPIFB3 BPIFB6 BTN1A1 C8orf34 CACNA1S CARTPT CCL27 CELA2A CELA3A CFAP95 CFC1B CGA CGB1 CHRND CKM CLDN22 CLIC6 CLVS2 CRISP1 CRNN CSH2 CSMD3 CSN1S1 CSN2 CSRP3 CT45A6 CT47A2 CTRB1 CXorf66 CYP1A1 CYP4F2 DCD DEFB123 DLX2 DMBT1 DMP1 ELSPBP1 FABP1 FGF3 FGF4 FGL1 FLG2 GABRA1 GADL1 GAGE12D GAGE13 GAGE2A GAGE2E GAGE8 GC GCG GDF9 GIP GKN2 GNG3 GPX5 GRIK1 HAO2 HDC HPR HTN3 IAPP IFITM5 INS KCNK16 KLHL1 KLHL40 KLK12 KLK2 KLK3 KPLCE KRT1 KRT12 KRT13 KRT24 KRT25 KRT26 KRT28 KRT33B KRTAP3-3 KRTAP4-11 KRTAP4-12 LACRT LALBA LCE1A LCE1B LCE1C LCE1D LCE1E LCE2B LCE2C LCE2D LCE5A LCE6A LEUTX LGI1 LRRC10 LYPD4 MEPE MMP26 MS4A5 MUC7 MYF5 MYH1 MYH2 MYH7 MYL1 MYL2 MYOC NEUROD2 NKX2-4 NLRP13 NMRK2 NPY NPY2R NR0B1 NRAP NXF2 OOSP2 OR10G4 OR10G7 OR10J1 OR10T2 OR4A47 OR4B1 OR4D10 OR4K1 OR4S2 OR6B3 OR9G4 OVCH1 PAGE1 PAGE4 PCSK1 PDYN PEBP4 PGA4 PIP PRLHR PROK1 PSG11 PSG3 PTH PVALB PZP RAG2 RBMXL2 RBMY1A1 RBMY1J REG3A RIT2 RPL10L SCGB1D4 SCGB3A1 SEMG2 SERPINA11 SLC17A1 SLC17A3 SLC26A3 SMR3A SMR3B SPO11 SRARP STATH TAAR6 TBC1D21 TBX10 TGM4 TMEM196 TMIGD1 TSPY1 TTR TYR UCN3 UCP1 UGT2A1 UGT2B4 VCX3A WFDC11 XAGE3 XIRP2 ZNF479

Column: pone.0248984.s004.xlsx-Reactome_Pathway_LUAD-Genes
Caption: query Enrichr to return Reactome pathways enriched in the high-ELF4 tumour samples (Fig 5, **S4 File**)  Enrichment analyses of the Reactome pathways of the high-ELF4 tumours of PAAD, BRCA, SARC, KIRC and LUAD, compared to the corresponding low-ELF4 tumours.The Sheets within this Microsoft Excel file are named accordingly.(XLSX)  Click here for additional data file
Genes (40): ACTN3 AQP2 ARHGAP36 ATP4A BHMT CACNG2 CER1 CLCA4 CPB1 CSH1 CYP11B1 CYP2W1 DSG3 DUOX2 EPHA5 FABP1 GLP2R GUCA1C HBE1 HSD3B1 L1CAM LIPF MYF5 MYH7 MYL10 NEU2 NTSR2 ONECUT3 PADI3 POU4F2 PRSS1 RHAG RIT2 SEMG1 SLC12A3 SLC22A6 SLC6A5 SLC9A4 TAAR1 UGT1A8
